Paper: PMC2938828
Gene lists read by software from the paper's tables and supplementary files (Rummagene). Names were converted to human gene symbols, whatever the organism studied; row order is not kept.

Column: v1.xml-Table_1-Transporter
Genes (9): ARV1 OSBP PLEKHA8 CERT1 NPC2 NPC1L1 SCP2 NPC1 STARD3

Column: v1.xml-Table_2-Transporter_gene
Genes (10): ABCA12 ABCA3 ABCA1 ABCA6 ABCG1 ABCA7 ABCG4 ABCA10 ABCA2 ABCA9
